Paper: PMC9481549 (part 5 of 8)
Source: Rummagene, which extracts columns of genes from supplementary tables. Genes are given as human symbols even where the study used another organism, and not in the table's order.

Column: 41598_2022_19958_MOESM4_ESM.xlsx-13_DE_endometrium_LE-LE_genes_up
Caption: least 50% of the miRNAs in the UF are packed in uEVs (Supplementary data **S4**)  Supplementary Information 4
Genes (683): AAMP, ABCA10, ABCA3, ABCA5, ABCC1, ABCC8, ABCD3, ABHD1, ABHD16A, ABHD17C, ABL1, ABR, ACADM, ACE, ACO1, ACOT9, ACSF2, ACSL1, ACVR1, ADAMTSL1, ADCY5, ADGRA3, ADGRL4, ADM, ADSS1, ADTRP, AFDN, AFTPH, AGO4, AGRN, AHNAK2, AKAP1, ALDH2, ALDOB, ALS2CL, AMD1, AMPD3, ANKRD27, ANKS6, ANO7, ANXA2, ANXA8, AOPEP, AP2A1, APCDD1, AQP1, AREG, ARF3, ARF6, ARHGAP12, ARHGAP29, ARHGEF18, ARHGEF26, ARHGEF5, ARPC1B, ARPC2, ASCC2, ASXL1, ATF3, ATG9B, ATP12A, ATP2B4, ATP6V0A4, ATP6V0D1, ATP6V1C2, ATXN10, AVPI1, B3GNT2, B3GNT7, BCAP29, BCL2, BCR, BICDL1, BMAL1, BTBD3, BTC, BTG2, C2CD2, CACNG4, CASTOR2, CAT, CAVIN1, CAVIN3, CBLL1, CCN1, CCNL1, CD109, CD24, CD320, CD36, CD55, CD9, CDC16, CDC42EP2, CDCA4, CDH1, CDH23, CDK19, CDR2, CEBPB, CENPU, CEP104, CEP20, CERS4, CGNL1, CHD5, CHGA, CIB1, CITED1, CKMT1B, CLCF1, CLCN6, CLDN3, CLDN4, CLIC1, CLUH, CMPK2, CNTRL, COG5, COL22A1, COQ8A, CPNE3, CPTP, CRACDL, CREG2, CRYAB, CSPG4, CSRNP1, CSRP1, CTH, CTNNAL1, CTNS, CTSB, CTTNBP2NL, CXCL17, CYB5R1, CYB5R3, CYP26B1, DAPK1, DBNDD2, DCLK3, DCPH1, DCUN1D3, DDAH2, DDX59, DHRS7, DKK2, DLST, DNAJB1, DNAJB2, DOCK6, DOP1B, DPAGT1, DPM1, DPP7, DPY19L4, DTNBP1, DUS4L, DUSP1, DUSP4, DUSP5, DVL1, DYRK3, E2F5, ECE1, EEIG1, EFCAB14, EFNA3, EFNA5, EGF, EGFL8, EGLN3, EGR1, EGR2, EGR3, EHD2, EHD3, EIF4E3, EMC8, EMP1, ENDOD1, ENGASE, EPB41L4B, EPHA1, ERBB2, ERBB3, ERRFI1, ESYT3, ETS2, ETV6, EZR, FADS1, FADS3, FAM131A, FAM13C, FAM53B, FAM53C, FANCC, FBXL5, FBXO11, FBXO32, FEM1C, FGF12, FGF9, FHL1, FIBP, FLNC, FLVCR2, FMO1, FOSL2, FOXO1, FOXP1, FRMD8, FUZ, FXYD5, G0S2, GABARAPL1, GADD45B, GALC, GALNT1, GALNT4, GARNL3, GCNT1, GEM, GGTA1, GJB3, GJB4, GJB5, GK5, GM2A, GNAZ, GNL2, GNS, GOLGA5, GOLIM4, GPBAR1, GPR153, GPR68, GRIK4, GRK5, GRTP1, GSDMC, GSTK1, GSTP1, GUCY1B1, GULP1, HBEGF, HDAC11, HDAC5, HERC6, HIP1, HIP1R, HIVEP1, HLA-A, HOMER3, HSD11B1, HSD3B7, HSPA8, HSPB8, HYAL2, ICE2, IDS, IER3, IFI27, IFI35, IFI6, IFRD1, IGFBP1, IGFBP3, IKBKB, IL1RAP, IL6R, IMPG2, INF2, INPP5K, INSIG2, IRF2, IRF6, ISM1, ITFG1, ITGB4, ITGB5, ITGB6, ITGB8, ITIH5, ITPKC, ITPR1, IVNS1ABP, JUN, KBTBD11, KBTBD12, KCNK1, KCNN2, KCTD11, KDR, KIAA1210, KIAA1217, KIF13B, KIF21A, KLC3, KLF10, KLF2, KLF5, KLF6, KLF7, KLF9, KLHL29, KLHL38, KLHL42, KRT17, KRT35, KRT36, KRT80, KRTAP13-1, L1CAM, LAMB3, LARGE1, LGALS3, LIMD1, LIMK2, LIPA, LMCD1, LOX, LRATD1, LRP10, LRRC56, LRRC8B, LRRC8D, LSM14B, LTBP1, LY6G6C, MACIR, MACO1, MADD, MAFF, MALL, MAN1A1, MAN2A1, MANBA, MAP2K1, MAP3K21, MAPK13, MARS1, MARVELD1, MAST3, MAST4, MAT2B, MB21D2, MBOAT7, MCL1, MCTP2, ME3, MED21, MED25, MET, MFAP5, MFGE8, MFSD12, MFSD2A, MGLL, MINDY4, MLKL, MME, MOB4, MOXD1, MPIG6B, MPP3, MREG, MRGBP, MRPL14, MSN, MST1R, MSTO1, MTCH1, MTMR1, MTMR11, MTSS1, MTURN, MUC16, MX1, MXRA8, MYL6, MYLIP, MYO1C, MYO1D, MYO1E, MYO5A, MYO5C, NDE1, NDEL1, NEIL2, NFATC2, NFE2L2, NFIL3, NFKBID, NHS, NID1, NKX3-1, NOAZFP, NPAS2, NPR3, NPTXR, NR2F2, NR4A1, NR4A2, NR4A3, NT5DC3, NT5E, NTPCR, NUDT5, OAT, OCA2, OGFR, OSBPL9, OTUD7B, OXTR, P3H2, PAQR4, PAQR5, PARD6B, PARG, PARP12, PARP3, PATL1, PBXIP1, PC, PCDH1, PDGFD, PDK4, PECR, PER2, PEX11A, PGCKA1, PHGDH, PHLDB1, PIBF1, PJA2, PKD1, PKP4, PLA2G12A, PLAGL1, PLAGL2, PLAUR, PLBD2, PLCD1, PLEKHA1, PLEKHM3, PLIN3, PLP2, PLPP1, PM20D2, PNPLA2, POC1B, POLR3E, PPL, PPM1M, PPP1R15A, PPP1R26, PPTC7, PRDX3, PRKCZ, PRNP, PROK2, PROSER2, PRSS23, PRUNE2, PSD3, PSEN2, PSMD2, PTGER4, PTGR1, PTHLH, PTP4A2, PTPN21, PTPRJ, PUM3, PVR, PXDC1, PYGB, RAB11FIP1, RAB11FIP5, RAB14, RAB27A, RAB3B, RAPGEF5, RARG, RASGRF2, RASSF8, RBM18, RBP5, RET, RFFL, RFLNA, RGCC, RGS16, RGS2, RHBDF1, RHOB, RIC3, RIN2, RND1, RNF103, RNH1, RP9, RRAD, RSAD1, RSPO1, RSRP1, RTF1, RTL5, RXFP1, S100A16, S100A6, SCCPDH, SCD5, SCN3B, SCUBE1, SDCBP2, SDF4, SELENOW, SERPINE1, SESTD1, SETD3, SFT2D2, SFXN3, SGK3, SGMS1, SGMS2, SGSM1, SHF, SIPA1L2, SKA1, SLC12A4, SLC15A1, SLC22A16, SLC22A5, SLC25A15, SLC25A25, SLC26A4, SLC29A4, SLC2A1, SLC36A1, SLC36A2, SLC3A1, SLC43A1, SLC46A2, SLC4A11, SLC6A12, SLCO2A1, SLCO5A1, SMAD3, SMIM3, SMPD1, SMURF1, SNN, SNX25, SNX4, SNX9, SOAT1, SOD3, SORBS2, SPACDR, SPAG1, SPATA33, SPATS2L, SPC24, SPINT1, SPTAN1, SRD5A1, SRRM4, SRSF5, SSUH2, STAC, STARD5, STARD7, STARD8, STC1, STEAP3, STX10, STX3, SULT1B1, SUMF1, SVIP, SVOPL, SYNE3, SYNJ2, SYPL1, SYTL2, TACC2, TACSTD2, TAF4, TAPT1, TBC1D19, TBC1D2, TBC1D5, TBCD, TDRD7, TENT5B, TES, TFPI2, TGIF1, THOC6, TIMP1, TINAGL1, TLE1, TLL1, TM4SF1, TM7SF3, TMBIM1, TMBIM4, TMCC2, TMEM139, TMEM213, TMEM229B, TMEM265, TMEM43, TMEM63B, TNFAIP1, TNFRSF12A, TNFRSF21, TNFSF10, TNS3, TOB1, TOMM22, TP53INP2, TPI1, TRIB1, TRIM29, TRPM3, TRPM4, TRPV3, TRPV6, TSC22D1, TSC22D2, TSPAN15, TST, TTC38, TTC8, TTLL12, TYRO3, U2AF1, UBC, UBE2H, UBE2J1, UBQLN1, ULBP3, ULK4, UNC93A, USP18, USP53, USP7, UTP14A, VAC14, VGLL4, VLDLR, VPS37B, VSIR, VTCN1, WDR27, WDR35, WDR44, WFS1, WHRN, WNT7B, WTIP, WWTR1, XKRX, XPOT, YBX3, YKT6, YPEL4, YWHAG, ZBED8, ZBTB10, ZBTB21, ZBTB42, ZC3H12D, ZDBF2, ZDHHC13, ZDHHC9, ZFHX3, ZFP36, ZNF326

Column: 41598_2022_19958_MOESM4_ESM.xlsx-13_DE_endometrium_LE-LE_genes_down
Caption: least 50% of the miRNAs in the UF are packed in uEVs (Supplementary data **S4**)  Supplementary Information 4
Genes (429): A1CF, A2M, AADAT, ABHD18, ABLIM3, ABRACL, ACKR4, ACOT6, ACP5, ACSL3, ACSS3, ADAM28, ADAMTS17, ADAMTS5, ADAP2, ADD3, ADGRG2, ADH6, ADI1, AGR2, AKR1A1, AKR1C4, ALDH18A1, ALDH1A1, ALDH1L1, ALDH9A1, AMACR, AMN, ANOS1, ANPEP, ANXA5, APEX1, ARHGAP42, ARHGEF9, ARRDC3, ASIP, ASPH, ATAD2, ATP1B1, ATP1B3, ATP6V1A, BAG2, BAMBI, BAZ2B, BCL2L11, BEND3, BEX4, BKGD, BMP2K, BMPR1B, BZW2, C16orf89, C19orf12, CCDC190, CCDC25, CCL15, CCNG2, CD5L, CDC7, CDCA7, CENPK, CENPQ, CERK, CHD7, CHIT1, CHL1, CHN1, CLDN10, CLIC6, CLU, CNDP2, COBLL1, CRACR2B, CRYL1, CSPG5, CTF1, CTSZ, CWH43, CXCL10, CXXC4, CYP2F1, CYP3A4, CYP51A1, DCAF16, DCDC2, DCUN1D4, DDIT4, DENND11, DEPTOR, DFFA, DGKG, DHCR24, DMAC1, DNER, DOK6, DOP1A, DSC2, DZIP3, E2F3, ELK3, ELOVL6, EML4, ENOX1, ENPP3, EPB41, EPB41L5, EPCIP, EPHA7, EPS8, ERVV-1, ESCO2, ETV5, FAM107A, FAM171A1, FAM234B, FAM241A, FAM3D, FBN2, FBXL22, FCAMR, FCGRT, FCHSD2, FGD6, FHL2, FLRT3, FREM1, FREM2, FRRS1, FUNDC1, FUT2, FUT8, FXYD4, GABPB2, GABRP, GATA2, GCA, GCH1, GCLC, GDPD2, GEN1, GIMAP5, GINS3, GLCCI1, GLIPR1L2, GMNC, GNG4, GPR180, GRPR, GRXCR2, GUSB, H1-1, H2AC6, H2BC5, H4C1, H4C2, H4C8, HDAC2, HES1, HHAT, HIF1A, HPRT1, HS2ST1, HSD11B2, ICA1, ID1, IGSF3, IGSF5, IL18RAP, IMMP2L, INCENP, ING1, INSIG1, INTS14, INTS7, IQGAP2, IQSEC1, IRF8, IRS1, ISOC1, ITGA2, JPT2, KBTBD7, KCNJ15, KIF1A, KIF5C, KYNU, LBR, LCP1, LDLR, LDLRAP1, LDOC1, LIMCH1, LOC105375434, LPGAT1, LRAT, LRP8, LRRC31, LRRC66, LSS, LYPD6, MAB21L3, MAFB, MAGI3, MARCKS, MARCKSL1, MAST2, MBD4, MBNL3, MBTD1, MCC, MDK, MEST, METTL9, MEX3A, MID1, MIS18BP1, MMP15, MMP26, MPPED2, MS4A7, MSX2, MTARC2, MTCP1, MTG1, MTHFD1, MTHFS, MTMR4, MUC6, MYO1B, MYRIP, N4BP3, NAAA, NAALADL2, NAIP, NAP1L3, NARF, NCAPG, NCAPG2, NDRG4, NEMP2, NEO1, NFIB, NIPAL1, NPNT, NREP, NRIP1, NSD2, NT5C1A, OBSL1, ODR4, OGDHL, OR51L1, OSBPL3, OSGIN2, OTOA, PALLD, PAQR3, PDE3A, PDP2, PDZD11, PDZRN3, PGAP1, PGAP2, PGRMC1, PIK3C2A, PKDCC, PLA2G2A, PLCB1, PLCE1, PLCL1, PLEKHA2, PLEKHS1, PLGRKT, PLXNC1, PMF1, POLE, PPA1, PPIP5K2, PPM1L, PPP1R3C, PPP2R2A, PPP2R2B, PRKAB2, PRMT2IP, PRMT6, PSMG2, PSPH, PTGER2, PTPRG, PTPRK, PTPRU, RAD54B, RAI14, RAPGEF3, RASSF2, RBBP7, RBL1, RBM12B, RBM4B, RBMX, RFLNB, RHBDL2, RHOU, RNF44, ROBO1, RORA, RPF1, RPSA, RRAGD, RTN4RL1, RWDD3, SAA2, SALL1, SAMD11, SAMHD1, SATB1, SCAI, SCARA3, SCD, SCGB1A1, SDC1, SEMA3D, SEPTIN6, SERPINB1, SERPINB11, SERPINB6, SERTAD4, SETD4, SETD7, SFXN1, SGO2, SHC3, SHISA2, SHMT1, SHROOM3, SIDT1, SLC16A1, SLC19A3, SLC24A2, SLC25A30, SLC28A3, SLC30A4, SLC34A2, SLC6A6, SLPI, SMAD1, SMOC1, SNX2, SOX21, SOX4, SOX5, SOX9, SPDEF, SPRED2, SSTR2, STMN1, STON2, STRADA, STX19, STYK1, TBC1D9, TDRKH, TENM1, TENT5A, TFCP2L1, TFDP2, THUMPD1, TIA1, TKT, TLE5, TLR10, TLR8, TMEM106C, TMEM144, TMEM154, TMEM176B, TMEM72, TMEM86A, TMEM92, TMTC2, TOM1L1, TP53BP2, TRIM62, TRIQK, TSPAN13, TTC23, TTN, TTYH3, TXNDC16, UBTD2, UGT2B4, UGT8, UPK3B, USP3, VCAM1, VHL, VPS26C, VSIG1, VWA2, WASF3, WDR12, WEE1, WFDC2, WIPF1, WNT5A, WNT5B, YAF2, ZBED11, ZBTB47, ZC3HAV1L, ZFTA, ZHX1, ZNF135, ZNF146, ZNF185, ZNF248, ZNF420, ZNF462, ZNF501, ZNF529, ZNF555, ZNF568, ZNF618, ZNF644, ZNF704, ZNF750, ZNG1A, ZNRF3, ZSCAN29

Column: 41598_2022_19958_MOESM4_ESM.xlsx-15_uEVs_protei_vs_other_species-Hsa_Gene_symbol
Caption: least 50% of the miRNAs in the UF are packed in uEVs (Supplementary data **S4**)  Supplementary Information 4
Genes (933): A2M, A4GALT, ABCG2, ABHD14A, ABHD14B, ABI1, ABRACL, ACE, ACO1, ACOT1, ACP5, ACTB, ACTC1, ACTG1, ACTN1, ACTN4, ACTR2, ACTR3, ACY1, ADA, ADAM10, ADAM15, ADAM9, ADGRG2, ADH5, ADK, AEBP1, AHCY, AHCYL1, AHNAK, AHSG, AIDA, AK1, AKR1A1, AKR1B1, ALB, ALDH1A1, ALDH1L1, ALDH3B1, ALDH9A1, ALDOA, ALPL, ANO6, ANPEP, ANXA1, ANXA11, ANXA13, ANXA2, ANXA3, ANXA4, ANXA5, ANXA6, ANXA7, ANXA8, AP1G1, AP2A2, AP2B1, APOA1, APOA2, APOA4, APOC2, APPL2, APRT, AQP1, ARF1, ARF4, ARF6, ARHGAP18, ARHGAP27, ARHGDIA, ARHGEF15, ARL13B, ARL15, ARL3, ARPC1A, ARPC1B, ARPC2, ARPC3, ARPC4, ARRDC1, ASAH1, ATIC, ATOX1, ATP13A3, ATP1A1, ATP1B1, ATP6AP1, ATP6AP2, ATP6V0A1, ATP6V0A4, ATP6V0D1, ATP6V1A, ATP6V1B2, ATP6V1C2, ATP6V1D, ATP6V1E1, ATP6V1F, ATP6V1G1, ATP6V1H, ATP8A1, ATP9A, B2M, B3GALNT1, B3GAT3, B3GNT2, B3GNT6, B3GNT7, B3GNT8, B4GALNT2, B4GALT1, B4GALT3, B4GALT4, B4GALT5, BAIAP2, BAIAP2L1, BANF1, BASP1, BCAS1, BLVRB, BMP1, BROX, BSPRY, BTD, C1GALT1C1, C1QTNF12, C1R, C1S, C3, C4BPA, CA11, CAB39, CALM1, CALR, CAND1, CANT1, CAP1, CAPN1, CAPN5, CAPN7, CAPNS1, CAPS, CAPZA1, CAPZB, CASP6, CAT, CCL28, CCM2, CCN2, CCT2, CCT3, CCT4, CCT5, CCT6A, CCT7, CCT8, CD109, CD200, CD2AP, CD46, CD55, CD63, CD81, CD9, CDC42, CDC50A, CDH1, CDKL3, CEACAM1, CELSR1, CES1, CFB, CFI, CFL1, CHGA, CHMP1A, CHMP2A, CHMP2B, CHMP3, CHMP4B, CHMP5, CHST14, CKB, CLDN23, CLDN3, CLDN8, CLIC1, CLIC4, CLIC6, CLTA, CLTC, CLU, CMPK1, CNDP2, CNN3, CNP, COBL, COL4A5, COPA, COPB2, COPG1, CORO1B, COTL1, CP, CPD, CPN1, CPNE1, CPNE2, CPNE3, CRACD, CRB3, CRIP1, CRIP2, CRK, CRKL, CSE1L, CSNK1G3, CSNK2A1, CSNK2B, CSRP1, CSRP2, CSTB, CTSA, CTSH, CTTN, CUTA, CYBRD1, CYFIP1, CYSRT1, DAG1, DBI, DCHS1, DDAH2, DDT, DDX39B, DEFB1, DGKA, DIP2B, DIPK2A, DMBT1, DNAJA1, DNAJA2, DNAJB6, DNAJC5, DOCK9, DOP1B, DPP4, DPYSL2, DPYSL3, DPYSL5, DSTN, DYNC1H1, DYNC1I2, DYNC1LI1, DYNC1LI2, DYNC2H1, DYNLL1, ECM2, EEA1, EEF1A1, EEF1G, EEF2, EFNA1, EFR3A, EHD1, EHD4, EIF4A2, EIF5A, EMB, ENG, ENO1, ENPEP, ENPP1, ENPP2, ENPP3, ENTPD2, ENTPD6, EPCAM, EPRS1, EPS8, EPS8L1, EPS8L2, ERP44, ESD, EVPL, EZR, F3, F5, FAM20C, FAM3A, FASN, FBLN7, FDPS, FERMT2, FGA, FGB, FGFBP1, FGG, FGL2, FLNA, FLNB, FLOT1, FLOT2, FN1, FOLR1, FOLR2, FREM1, FRK, FSTL4, FURIN, G6PD, GALK1, GALNT10, GALNT11, GALNT2, GALNT4, GALNT7, GANAB, GAPDH, GAS6, GC, GCLC, GCNT1, GCNT2, GCNT3, GDI1, GDI2, GFPT1, GGT1, GIPC1, GLG1, GLIPR2, GLO1, GLOD4, GLT8D1, GLTP, GM2A, GNA11, GNA13, GNAI1, GNAI2, GNAI3, GNAQ, GNAS, GNB1, GNB2, GNB4, GNG10, GNG12, GNG5, GNG7, GNPTG, GOLPH3, GPD1L, GPI, GPLD1, GPM6A, GPRC5A, GPRC5B, GPRC5C, GPX1, GPX4, GRB2, GRB7, GRK5, GRN, GSN, GSR, GSTA4, GSTM1, GSTM3, GSTP1, GSTT2, HBA1, HBB, HEXB, HINT1, HLA-DMA, HLA-DMB, HNRNPH1, HNRNPK, HNRNPU, HPN, HPRT1, HRAS, HS3ST1, HS6ST1, HSD11B2, HSP90AA1, HSP90AB1, HSP90B1, HSPA13, HSPA1A, HSPA2, HSPA4, HSPA5, HSPA8, HSPB1, HSPB6, HSPH1, HTRA1, HYOU1, IDH1, IFI30, IFITM3, IGFBP6, IGSF8, IL1R1, IL4I1, INHBA, INHBB, IQGAP1, IQGAP2, ISOC1, IST1, ITCH, ITFG1, ITGB1BP1, ITM2B, JCHAIN, JUP, KATNAL2, KCTD12, KIAA1549, KIF5B, KLC4, KPNB1, KRAS, KRIT1, KRT19, KRT8, LAMA3, LAMP1, LAMP2, LAP3, LASP1, LCN2, LCP1, LDHA, LDHB, LGALS3, LGALS3BP, LGALS9, LGI3, LIN7C, LIPA, LIPG, LMAN2, LMTK2, LPAR3, LRG1, LRRC57, LTA4H, LY6G6C, LY6H, LY9, LYN, LZTFL1, MAL2, MAN1A1, MAN1A2, MAN1B1, MAN2A1, MAN2A2, MAN2B1, MANBA, MAPK1, MARCKS, MARCKSL1, MBTPS1, MDH1, MFGE8, MGAT1, MGAT2, MIF, MINPP1, MME, MMP26, MOB1A, MPDZ, MSLN, MSN, MTHFD1, MUC1, MUC16, MUC4, MUC5B, MUC6, MVB12A, MVB12B, MVP, MYH10, MYH14, MYH9, MYL6, MYL9, MYO1B, MYO1C, MYO1D, MYO1E, MYO5A, MYO6, MYOF, NAALAD2, NAGK, NANS, NAP1L1, NAPA, NAPG, NAXE, NCKAP1, NECTIN2, NEU1, NF2, NHERF1, NHERF2, NIBAN2, NME1, NME2, NOTUM, NPNT, NQO2, NRAS, NSF, NT5E, NTN4, NUCB1, NUDT2, OAS1, OLFM4, OLFML2A, OLFML2B, OSCP1, OSTF1, OTOA, OTUB1, OXSR1, P4HB, PACSIN2, PACSIN3, PADI2, PAFAH1B1, PAFAH1B2, PAFAH1B3, PAICS, PAK2, PALS1, PAM, PAPLN, PARD6B, PARK7, PATJ, PCBP1, PCBP2, PCSK5, PDCD10, PDCD6, PDCD6IP, PDE6D, PDGFRL, PDIA3, PDLIM1, PDXK, PEBP1, PEBP4, PEF1, PFKL, PFKP, PFN1, PFN2, PGAM1, PGD, PGK1, PGLS, PGM1, PGM2, PGRMC1, PHGDH, PI4KA, PIGR, PKDCC, PKM, PLA1A, PLA2G2A, PLA2G2C, PLCB1, PLCB3, PLCD1, PLEKHB2, PLG, PLOD1, PLOD2, PLOD3, PLP2, PLPP1, PLS1, PLS3, PLTP, PMM2, PNP, PODN, POFUT2, PON3, PPA1, PPIA, PPIB, PPID, PPL, PPP1CA, PPP1CB, PPP1R16B, PPP2R1A, PPP2R2A, PPP3CA, PRDX1, PRDX2, PRDX5, PRDX6, PRELP, PRKACA, PRKAG1, PRKAR2A, PRKCD, PRNP, PROCR, PROM1, PROM2, PROS1, PRSS23, PRSS8, PRXL2A, PSAP, PSCA, PSMA2, PSMA4, PSMA5, PSMA6, PSMA7, PSMB1, PSMB3, PSMC1, PSMC2, PSMC3, PSMC4, PSMC5, PSMD2, PSME1, PSME2, PTGER2, PTGES3, PTGR1, PTPN14, PTPRJ, PXDN, PYGL, QSOX1, QSOX2, RAB10, RAB11B, RAB14, RAB18, RAB1A, RAB21, RAB23, RAB25, RAB27B, RAB2A, RAB35, RAB3B, RAB3D, RAB5B, RAB5C, RAB6A, RAB7A, RAB8A, RAB8B, RAC1, RACK1, RALA, RALB, RAN, RAP1A, RAP1B, RAP2C, RARRES1, RARS1, RBP4, RDX, RFFL, RHOA, RHOC, RHOG, RIPOR1, RP2, RPGR, RPL10, RPL10A, RPL11, RPL14, RPL15, RPL17, RPL18, RPL18A, RPL19, RPL21, RPL23, RPL23A, RPL26, RPL27, RPL27A, RPL3, RPL30, RPL32, RPL35, RPL4, RPL6, RPL7, RPL7A, RPL8, RPLP0, RPLP1, RPS11, RPS13, RPS16, RPS18, RPS2, RPS25, RPS26, RPS27A, RPS3, RPS3A, RPS4X, RPS5, RPS6, RPS7, RPS8, RPS9, RRAS, RRAS2, RUVBL1, RUVBL2, S100A10, S100A11, S100A13, S100A14, S100A16, S100A2, S100A6, S100G, SCAMP2, SCGB1A1, SCNN1A, SCNN1G, SCPEP1, SDCBP, SDCBP2, SDF4, SELENBP1, SELENOP, SEMA3G, SEMA4B, SEPTIN2, SEPTIN7, SEPTIN9, SERINC2, SERPINA1, SERPINA6, SERPINB1, SERPINB11, SERPINB4, SERPINB6, SERPINB9, SERPINC1, SERPINF1, SERPING1, SH3GL1, SHANK2, SHMT1, SIDT1, SKP1, SLC11A2, SLC15A1, SLC16A1, SLC18A2, SLC28A3, SLC2A1, SLC2A3, SLC34A2, SLC36A2, SLC37A2, SLC39A2, SLC44A2, SLC44A4, SLC6A14, SLCO1A2, SLIT2, SLK, SMIM22, SMPD1, SMPDL3B, SMS, SNAP23, SNX18, SNX2, SNX5, SOD1, SOD3, SORL1, SPINK7, SPON2, SPTAN1, SPTBN1, SRC, SRI, SRPRA, ST13, ST3GAL1, ST3GAL6, ST6GAL1, ST6GAL2, STAMBP, STAT1, STC1, STK24, STK25, STK26, STMND1, STOM, STX11, STX3, STX7, STXBP2, SYPL1, SYTL1, SYTL4, TACSTD2, TAGLN2, TARS1, TBC1D10A, TC2N, TCN2, TCP1, TES, TGFB2, TGM2, THOP1, THY1, TIMP1, TIMP3, TKFC, TKT, TLR2, TMBIM1, TMEM132A, TMPRSS2, TMSB4X, TOLLIP, TOM1, TOM1L1, TOM1L2, TOR1A, TPI1, TPM1, TPM3, TPMT, TPP1, TPPP3, TPRN, TRAF7, TRPV6, TSG101, TSPAN1, TSPAN14, TSPAN6, TSPAN8, TTC38, TTC7A, TTC7B, TTYH3, TUBA1A, TUBA1B, TUBB, TUBB2B, TUBB4B, TWF1, TXN, TXNDC17, UBA1, UBE2D2, UBE2N, UBE2V2, UEVLD, UGP2, UNC5CL, UPK3BL1, USP6NL, UXS1, VAMP8, VASP, VAT1, VCAN, VCL, VCP, VILL, VMO1, VNN1, VNN2, VPS25, VPS28, VPS35, VPS37B, VPS37C, VPS4A, VPS4B, VTA1, VTCN1, VTN, VWF, WARS1, WBP2, WDR1, WDR54, WFDC2, XPNPEP1, XPO1, YES1, YKT6, YWHAB, YWHAE, YWHAG, YWHAH, YWHAQ, YWHAZ, ZNF185

Column: 41598_2022_19958_MOESM4_ESM.xlsx-15_uEVs_protei_vs_other_species-Equine_uEVs_DA_proteins
Caption: least 50% of the miRNAs in the UF are packed in uEVs (Supplementary data **S4**)  Supplementary Information 4
Genes (51): ADGRG2, ALB, ALPL, AQP1, ATP13A3, ATP6V1C2, ATP6V1D, CD200, CD55, CPN1, CPNE2, DBI, DCHS1, DIPK2A, EIF4A2, ENPP2, EPRS1, FGFBP1, FREM1, GALNT4, GM2A, GRK5, HNRNPH1, IQGAP2, LY6G6C, MAN2A1, MME, OSTF1, P4HB, PDCD6, PLPP1, PODN, PPP1R16B, PRSS23, PSCA, PTPN14, RBP4, SCNN1G, SERPINA1, SERPINA6, SERPING1, SLC15A1, SLC2A1, SLC36A2, SORL1, SPTBN1, TIMP1, TRAF7, TRPV6, TSPAN14, VCAN

Column: 41598_2022_19958_MOESM4_ESM.xlsx-17_uEVs_mRNAs_vs_other_species-equine_uEVs_DA_mRNAs; 41598_2022_19958_MOESM4_ESM.xlsx-17_uEVs_mRNAs_vs_other_species-Giacomini_et_al_human_uEVs
Caption: least 50% of the miRNAs in the UF are packed in uEVs (Supplementary data **S4**)  Supplementary Information 4
Genes (406): ABCC1, ABHD14A, ABHD17C, ABO, ACADM, ACOT1, ACSL4, ADAM15, ADAMTS1, ADAMTSL5, ADARB1, ADCY9, AGPAT5, AHNAK2, AKNA, AKR1C1, ALDH1L1, ALDH3B1, AMPD3, ANGPTL2, ANKRD28, ANKRD33B, ANXA3, AOX1, AP2A1, APOBR, AQP1, ARHGAP27, ARHGAP30, ARHGAP39, ARHGAP4, ARHGAP45, ARL4C, ARL5A, ARNT2, ASCC2, ASL, ATL2, ATP13A3, ATP1B1, BCL2L11, BNIP3, BRIP1, BTBD3, C1QA, C1QB, C1QC, C2CD2L, C7orf57, C9orf40, CASK, CASP2, CAV1, CAV2, CCDC13, CCDC17, CCDC40, CCL28, CD200, CD4, CD55, CD74, CD96, CDC25B, CDCA4, CDCA7, CDH23, CDK19, CEBPD, CERK, CES1, CFAP157, CFAP45, CFAP46, CFAP65, CHGA, CHST15, CIC, CIITA, CIMIP5, CKS1B, CLCF1, CLPB, CNOT2, COL4A1, COL4A2, CORO1A, CSF1, CSF1R, CTH, CTNS, CTSW, CTSZ, CTTN, CXCL8, CXCR4, CYP26A1, CYTH4, DACT1, DCHS1, DDX52, DEFB1, DENND1A, DLG5, DNAAF1, DNAH1, DOCK8, DRC7, DUOX1, DUSP4, DUSP6, EFNA5, EGLN3, EIF1B, ELOVL6, ENDOD1, ENG, ENGASE, ENPP3, ENTREP1, EPHB4, EPHB6, ETV5, FADS1, FADS2, FAM107A, FAM13A, FAM167A, FAM229A, FAM3C, FAM53B, FANCM, FAP, FBLN1, FBXO32, FERMT3, FGF12, FGF7, FGF9, FHAD1, FHL1, FIGNL1, FLVCR2, FNDC3B, FOSL2, FRAS1, FREM1, FSCN1, FURIN, FUT2, FXYD5, GABRP, GADD45A, GAK, GALNS, GALNT11, GCNT2, GGT7, GLCCI1, GM2A, GMNN, GNAO1, GPAT3, GPR153, GPRIN3, GPX7, GRK5, GRN, GSTK1, GSTP1, GYS1, H6PD, HCAR2, HERC6, HES1, HIVEP3, HLA-A, HLA-B, HLA-DQA1, HLA-G, HMGB3, HOPX, HPGD, HSD11B2, ID2, IFI6, IFT140, IL2RB, IL4R, INPP5D, INPPL1, INSIG2, ITGB5, ITPR1, KANK1, KBTBD11, KCNMA1, KCTD1, KIF21B, KIF24, KLHL13, KLHL14, KLHL15, KRT78, LAMB1, LHFPL2, LIF, LRG1, LRP1, LRP8, LRRC31, LSP1, MAN2B1, MAP1A, MAP3K21, MAPK13, MAPKAPK3, MAST2, MAST3, MATN2, MB21D2, MBP, MCTP2, MDK, MEX3A, MGST1, MMD, MME, MPC1, MROH1, MSX2, MUC5B, MX2, MYO1F, MYO1G, NAAA, NAV1, NAV2, NEDD1, NEDD9, NEURL1B, NFIL3, NLRC3, NME1, NOS3, NR2F2, NR4A1, NR4A2, NR4A3, NREP, NRM, NUP210, OAS1, OAS3, OGDHL, OLFM4, OS9, PAQR5, PARP10, PAX2, PC, PCTP, PDE3A, PDE5A, PDGFC, PDIA5, PDZD2, PECR, PER1, PEX11A, PFKP, PHGDH, PHLDB2, PHYHIPL, PI3, PLCB2, PLCE1, PLIN2, PLK3, PLPP1, PLPPR2, PML, PODN, POR, PPP1R16B, PPP1R18, PREX1, PREX2, PRKCD, PRMT2IP, PROK2, PSCA, PSTPIP1, PTGER2, PTGR1, PTGS2, PTK2B, PTPRD, PTPRU, RAB11FIP5, RAB27A, RAB3B, RAI14, RARRES1, RASSF2, RBBP7, RCC1, RCN2, RFLNB, RFX2, RGS2, RMI1, ROGDI, RSPH3, RUNX3, S100A9, SAMHD1, SAXO2, SAXO4, SCNN1A, SEMA3C, SEMA4A, SEMA4B, SERPINA1, SHANK2, SHC3, SHF, SIDT1, SIPA1, SLC22A3, SLC29A1, SLC29A4, SLC2A1, SLC38A1, SLC40A1, SLC41A1, SLC43A2, SLC46A2, SLC5A6, SLCO2B1, SLCO4A1, SLIT3, SMAP2, SMARCA1, SMIM10L2A, SMPD1, SOCS2, SOCS3, SOX4, SPARC, SPRY2, SRD5A1, ST3GAL4, STEAP3, STK10, STMN1, SULF2, SUMF1, SWAP70, SYNJ2, TAP1, TFCP2L1, TFPI2, THOC7, TIMM9, TIMP1, TIMP3, TLE2, TLL1, TLN1, TM7SF3, TMBIM1, TMCO4, TMEM229B, TMEM86A, TMSB10, TNFRSF11A, TNFRSF12A, TNFRSF1B, TNIP1, TNS1, TRAF3, TRPV3, TSPAN11, TSPAN13, TUBB, TYK2, VASH1, VCAN, VLDLR, VSIR, WDFY4, WFS1, WIPF3, WIPI1, WNT5A, WWTR1, XPOT, ZBTB10, ZNF146, ZNF185, ZNF286A, ZNF300, ZNF697, ZNF711, ZNF750
